Paper: PMC11563688 (part 5 of 11)
Gene lists read by software from the paper's tables and supplementary files (Rummagene). Names were converted to human gene symbols, whatever the organism studied; row order is not kept.

Column: jci-134-173448-s014.xlsx-IC2-gene
Genes (1208): ABCA9 ABHD5 ACADL ACADS ACE ACOX3 ACTN1 ADAM9 ADD3 ADGRE5 ADGRG6 ADIPOR2 ADRB2 AEBP1 AFF3 AFF4 AGMO AHCYL2 AHNAK AIDA AIF1 AKAP10 AKAP13 AKAP7 AKAP8L AKAP9 AKR1A1 AKT3 ALCAM ALDH1A2 ALDH2 ALOX15 AMD1 ANAPC15 ANAPC5 ANKLE2 ANKRD12 ANTKMT ANXA1 ANXA3 ANXA4 ANXA5 AP1B1 AP1S1 AP2S1 APBB1IP APC API5 APOE APRT AQP9 ARF4 ARF6 ARFGEF1 ARFIP1 ARGLU1 ARHGAP15 ARHGAP17 ARHGAP18 ARHGAP26 ARHGAP39 ARHGAP45 ARHGAP6 ARHGEF1 ARHGEF18 ARHGEF3 ARID4A ARID4B ARL4A ARL5B ARL8A ARPP19 ARRB1 ASAP1 ASCC3 ASH1L ASXL1 ATF3 ATF4 ATF7 ATF7IP ATG101 ATG4B ATOX1 ATP11B ATP13A2 ATP1A3 ATP1B3 ATP2A2 ATP2A3 ATP5IF1 ATP5MC1 ATP5MC2 ATP5MC3 ATP5ME ATP5MK ATP5PF ATP6V0A1 ATP6V1B2 ATP6V1D ATP8B4 ATP9B ATR ATRX AXL B4GALT1 B4GALT6 BABAM2 BAG1 BAIAP2 BAK1 BASP1 BAZ2B BCL11A BCL2L1 BCL2L11 BCL7B BCLAF1 BGN BIRC6 BLVRA BMP2K BOD1L1 BPTF BRCC3 BRD9 BRI3BP BRMS1 BST1 BTBD9 BTG2 BTK BZW1 C12orf57 C1QA C1QB C1QC C3AR1 C5AR1 CALM1 CALM2 CAMK1 CAMKK2 CASC3 CAST CAVIN1 CBFA2T3 CBL CCDC171 CCDC50 CCDC69 CCDC71 CCDC82 CCDC88A CCDC88B CCL2 CCL24 CCL3 CCL4 CCL7 CCN2 CCND3 CCNL1 CCPG1 CCR1 CCR5 CCRL2 CD14 CD163 CD180 CD2 CD200R1 CD24 CD244 CD2AP CD300A CD300LD CD300LF CD302 CD33 CD36 CD37 CD52 CD63 CD68 CD69 CD72 CD74 CD81 CD83 CD84 CD9 CDC34 CDC40 CDC42 CDK6 CDKN1A CDKN1B CDYL CEACAM1 CEBPB CEBPZ CELF4 CEP170 CEP350 CEP85 CFL1 CFLAR CFP CHD2 CHD6 CHD7 CHD9 CHPT1 CIAO2B CIITA CIRBP CISH CITED2 CKB CKS2 CLEC10A CLEC12A CLEC4E CLEC5A CLEC6A CLIC1 CLIC4 CLINT1 CLK1 CLTA CMAS CMTM3 CNDP2 CNIH4 CNTRL COL1A1 COL1A2 COL3A1 COP1 COPA COPE COPS5 COPS6 COQ10B CORO1B CORO2A COX5A COX5B COX6B1 COX6C COX7A2 COX7B COX8A CPEB2 CPNE2 CPSF2 CPT1A CREB1 CREB5 CRTC3 CSE1L CSF1R CSF2RA CSK CSRNP1 CSTB CTDSP1 CTSA CTSB CTSC CTSL CTTNBP2NL CTU2 CUEDC2 CUX1 CX3CR1 CXCL1 CXCL10 CXCL16 CXCL2 CYB5R3 CYBB CYLD CYRIA CYTH3 CYTIP DAB2 DAPK1 DAZAP2 DBNL DBT DCLRE1C DCN DDX46 DDX55 DEGS1 DENND1B DHRSX DHX36 DHX57 DIAPH2 DNA2 DNAJA1 DNAJA2 DNAJB4 DNAJC13 DNAJC19 DNMT3A DOCK10 DOCK2 DOT1L DPM2 DPYSL2 DRAM2 DSE DUSP1 DUSP11 DYNC1LI2 DYNLT2B ECM1 EDNRB EEF1E1 EFHD2 EFR3A EGR1 EGR2 EHD4 EHMT2 EID1 EIF4A2 EIF4A3 EIF4E EIF4H EIF5 EIF6 ELAC1 ELK3 ELMO2 ELOB ELOC ELOF1 ELOVL5 EMILIN2 EMP1 ENGASE ENTPD1 EPB41L2 EPN1 EPRS1 EPSTI1 ERBIN ERH ESD ETNK1 ETV6 EVI5 EXOC3 EXOC4 EXOC6B EZR F10 F11R F5 FABP4 FABP5 FAM168A FAM193A FAR1 FASN FASTK FBLN5 FBXL20 FBXO33 FCER1G FCGR1A FCGR2B FCGRT FCHO2 FDX2 FEM1A FEM1C FGD4 FGFR1 FILIP1L FKBP2 FKBP5 FLNB FLOT1 FN1 FNBP1L FNIP1 FOLR2 FOS FOXO1 FRMD8 FRRS1 FRY FTH1 FTL FUCA1 FUS FXYD5 FYB1 GABARAP GABPB2 GAPDH GAPT GAS6 GATA6 GATM GBE1 GBP7 GCC1 GDI2 GFPT1 GFRA2 GIT2 GLUL GM2A GMIP GNA13 GNAI2 GNAS GNG5 GNGT2 GOLGA1 GOLGA4 GOLPH3L GOT1 GPATCH11 GPR141 GPR34 GPSM3 GRAMD1B GRIPAP1 GRK3 GRK5 GRN GSAP GSR GSTM1 GSTO1 GTPBP2 GYG1 H2AZ1 H3-3B HAGHL HCAR2 HCST HERC1 HERC4 HERC6 HES1 HEXB HGSNAT HHEX HINT1 HIPK1 HJURP HK2 HLTF HMGN1 HMOX1 HMOX2 HNRNPH1 HNRNPLL HOMER1 HOPX HP HPGDS HR HRAS HSBP1 HSP90AA1 HSP90B1 HSPA1A HSPA1B HSPB1 HSPH1 IBTK ICAM2 ID2 IER3 IFI30 IFITM1 IFITM2 IFNGR1 IGF1 IGFBP7 IKBKB IKZF5 IL17RA IL1B IL21R IL27RA IL4R IL6R IL6ST IMMT IMPACT INO80 INO80D INPP4A INSIG1 INSR INTS6L IQGAP2 IRF4 IRF5 IRF7 ISCA1 ISG15 IST1 ISY1 ITCH ITGA1 ITGA4 ITGA5 ITGA6 ITGAL ITGAM ITGAX ITGB2 ITGB5 ITGB7 ITM2B ITPR1 JAK2 JPT1 JUND KANSL1L KANSL3 KCNN4 KDM1A KDM2B KDM3A KDM5A KIF13A KIF2A KIF5B KLF2 KLHL20 KLHL5 KMT2A KMT2C KMT2D KPNA4 KRIT1 KRTCAP2 L1CAM LAIR1 LAMTOR1 LAPTM5 LARS2 LAT2 LDAF1 LDLRAD3 LEMD2 LEPROTL1 LGALS1 LGALS3 LGALS3BP LGMN LIAS LIMD2 LMNA LMO4 LOXL1 LPCAT2 LPIN2 LPL LPXN LRG1 LRIF1 LRRC25 LRRC58 LRRC8D LRRK1 LSR LTBP4 LTC4S LUC7L2 LUM LY6S LY86 LYST MACF1 MADD MAF MAFB MAMDC2 MAN1A2 MAN2A2 MAP3K2 MAP3K4 MAP4 MAP4K1 MARCHF1 MARCKSL1 MARF1 MARK2 MBNL1 MBP MBTD1 MCEMP1 MCFD2 MCTP1 MED10 MED20 MEF2C MEPCE MERTK METRNL MFSD1 MGA MGAT2 MGST1 MIA2 MIB1 MIER1 MIF MIIP MILR1 MINDY1 MINK1 MKLN1 MKNK2 MLEC MLF2 MLLT10 MMP14 MMP19 MNDA MOB3C MPEG1 MRC1 MRPL17 MRPL23 MRPL36 MRPL52 MRPL58 MRPS14 MRPS18C MS4A7 MSI2 MSRB1 MTM1 MTMR3 MUSTN1 MVB12A MXD4 MYCBP2 MYL12A MYL9 MYO18A MYO1E MYO1G MYSM1 N4BP2L2 NAA10 NABP1 NADK NAP1L1 NAPSA NARF NAV1 NBEAL1 NCEH1 NCF2 NCF4 NCKAP1L NCOR1 NDUFA12 NDUFA5 NDUFA7 NDUFAF4 NDUFB10 NDUFB7 NDUFB9 NDUFC1 NDUFC2 NDUFS5 NDUFV3 NEDD8 NEDD9 NFAT5 NFE2 NFE2L2 NFKB1 NFKBIA NFKBID NHSL2 NIBAN2 NIPBL NKAP NKTR NLRP3 NME1 NMI NMT1 NOL7 NOTCH1 NOTCH2 NPC1 NR2C2 NR2F6 NR4A3 NRDC NRP1 NSD1 NSD3 NTPCR NUB1 NUCB1 NUDCD2 NUDCD3 NUFIP2 NUP210 NXPE4 OGA OGT OLFM1 OPHN1 OSBPL11 OSGIN2 OXR1 P2RY6 P4HA1 PABPC1 PADI4 PARP8 PARVB PCIF1 PCMT1 PCYT1A PDCD5 PDCD6 PDIK1L PDLIM1 PFDN6 PGLYRP1 PHC3 PHF3 PHIP PHPT1 PIAS4 PIGT PIK3R6 PIKFYVE PIP4P1 PITPNC1 PKN1 PKN2 PKNOX1 PLA2G7 PLAC8 PLAUR PLCB1 PLEKHF2 PLEKHM3 PLEKHO1 PLP2 PLSCR1 PLXDC2 PLXND1 PMAIP1 PMEPA1 PNISR PNN POFUT2 POLR3A POSTN POU2F2 PPAN PPIA PPIE PPIP5K1 PPM1H PPP1CA PPP1CB PPP1CC PPP1R10 PPP1R12B PPP1R15A PPP1R15B PPP1R7 PPP2R1A PPP2R5A PPP3CB PPP4R3A PPP4R3B PPT1 PPT2 PRDM2 PRDX1 PRDX2 PRDX5 PRDX6 PRELID1 PRG4 PRKAB1 PRKAB2 PRKCD PROSER1 PRPF38A PRPF4 PRR13 PRRC2C PRUNE2 PRXL2B PSAP PSD3 PSENEN PSMA1 PSMA2 PSMA6 PSMB10 PSMB2 PSMB3 PSMB6 PSMB8 PSMB9 PSMD1 PSMD2 PTBP1 PTBP3 PTGIS PTGS1 PTMA PTMS PTOV1 PTPN11 PTPN18 PTPRC PTPRE PYCARD PYGL R3HDM1 RAB11FIP5 RAB21 RAB22A RAB24 RAB31 RAB3GAP1 RAB3IL1 RAB5C RAB8B RAD51D RAF1 RALGAPA1 RANBP1 RANBP9 RAP1A RAPGEF6 RAPH1 RARG RASAL3 RASSF1 RASSF4 RB1 RB1CC1 RBBP7 RBM3 RBM47 RBM5 RBM6 RBPMS RBX1 RC3H1 RC3H2 RCHY1 REM1 RERE REXO1 RFX1 RFX7 RGS1 RGS10 RHOB RHOC RHOG RHOH RILPL2 RIN3 RIPOR2 RNASE4 RNF111 RNF13 RNF14 RNF166 RNF187 RNH1 ROMO1 RPE RPL12 RPL22L1 RPL36A RPL37 RPL38 RPL39 RPL41 RPS2 RPS20 RPS25 RPS26 RPS27L RPS28 RPS29 RPS6KB1 RPTOR RRAD RRAS RRAS2 RRP1 RRP7A RSBN1 RSBN1L RSRC1 RSRC2 RUFY3 RXRA RXRB RYR1 S100A10 S100A11 S100A4 S100A6 S1PR5 SAFB2 SAMD9L SAMHD1 SARNP SAT1 SBNO1 SCAPER SDC4 SDCBP SDE2 SDHC SEC61G SELENOP SELENOW SENP1 SEPSECS SEPTIN11 SERBP1 SERINC3 SERPINB2 SERPINE1 SERPINE2 SF1 SF3B1 SF3B2 SF3B4 SFPQ SFRP2 SGMS1 SGPL1 SH3BGRL3 SH3GLB1 SH3PXD2B SIGMAR1 SIK2 SIN3B SKAP2 SLAMF8 SLAMF9 SLBP SLC12A6 SLC15A3 SLC25A36 SLC25A37 SLC25A4 SLC26A2 SLC35H1 SLC39A14 SLC3A2 SLC41A1 SLC46A3 SLC4A7 SLC5A3 SLC7A8 SLC8B1 SLCO2B1 SLK SLPI SMARCB1 SMC4 SMDT1 SMG1 SMG5 SMPDL3A SMURF2 SNAP29 SNRPD1 SNRPF SNX10 SNX13 SNX2 SNX3 SNX5 SNX6 SOAT1 SOCS3 SOCS6 SOD3 SOS1 SPG7 SPN SPOP SPP1 SPTAN1 SPTBN1 SPTLC2 SPTSSA SREK1 SRPK1 SRRM2 SRSF11 SRSF5 SRSF9 SSBP1 SSBP4 SSR4 SSU72 ST3GAL5 ST8SIA4 ST8SIA6 STAB1 STAG2 STAP1 STAT1 STING1 STK17B STK24 STK38 STK38L STT3B STUB1 STX6 SULF2 SULT1A1 SUMO2 SUSD6 SVBP SVIL SWAP70 SWI5 SYK SYNE2 SYVN1 TAF1 TAF1D TAF6L TAOK1 TAOK3 TARS1 TBC1D23 TBC1D4 TBCK TBL1XR1 TCEAL8 TCF7L2 TENT5A TEP1 TET2 TET3 TGFBI THBD THEMIS2 THOC2 THRA TIMM10B TIMP3 TIPE2 TKT TLN1 TLR4 TM4SF1 TMCC1 TMED10 TMEM106A TMEM119 TMEM123 TMEM131 TMEM14C TMEM168 TMEM176A TMEM176B TMEM243 TMEM245 TMEM256 TMEM33 TMEM38B TMEM64 TMEM65 TMEM9B TMSB10 TMX1 TMX3 TNF TNFAIP2 TNFAIP3 TNFRSF11A TNFRSF13B TNFSF9 TNIP3 TNPO3 TNRC6B TNRC6C TOMM7 TOP1 TP53 TRAK2 TRAPPC1 TRAPPC2L TRAPPC3 TREM2 TRIM47 TRMT112 TRPM7 TRPS1 TSC22D3 TSLIG3C TSPAN3 TSPAN32 TSPAN4 TSPO TTYH3 TUBA1B TUBA1C TUBB6 TUT4 TXNDC17 TXNIP UBA5 UBAC2 UBE2A UBE2E3 UBE2K UBE2L3 UBE3A UBL3 UBL5 UBN2 UBR2 UBXN1 UGGT1 UNC119 UPB1 UPF1 UQCR10 UQCR11 UQCRB UQCRQ USP24 UTP20 UVRAG VAMP8 VCAN VCL VDAC3 VHL VIM VMA22 VPS13B VPS13C VPS13D VPS41 WDR26 WDR3 WDR37 WDR83OS WDR89 WIPF1 WWP1 XIAP XRN1 YBX3 YPEL2 YTHDC1 YTHDF2 YWHAE YWHAG YWHAH ZBTB20 ZBTB37 ZBTB7A ZC3H12A ZC3H14 ZC3H7A ZCCHC17 ZCCHC7 ZEB2 ZFC3H1 ZFP36L1 ZFR ZFYVE9 ZKSCAN3 ZMYM5 ZNF292 ZNF318 ZNHIT1 ZNRF2 ZPR1 ZRANB1 ZZZ3

Column: jci-134-173448-s014.xlsx-IC3-gene
Genes (916): ABCA1 ABCA9 ABCC5 ABI1 ABL1 ABL2 ACER3 ACIN1 ACSL3 ACTB ACTG1 ACTN4 ADAM15 ADAM33 ADRB2 AEBP2 AFF4 AGO3 AKAP9 ALCAM ALDH2 ANAPC5 ANGEL2 ANKFY1 ANKRD12 ANKRD17 ANKRD44 ANP32B ANXA2 ANXA3 AP1B1 AP2M1 AP2S1 APBB1IP APC APLP2 APP ARF6 ARHGAP15 ARHGAP22 ARHGAP30 ARHGDIA ARHGDIB ARID5A ARL6IP1 ARMCX3 ARPC1B ARPC2 ARPC5 ARPP19 ASAH1 ASCC3 ATF5 ATOX1 ATP11B ATP1A1 ATP2B1 ATP5F1C ATP5MC1 ATP5MC2 ATP5MC3 ATP5MG ATP5MK ATP5PB ATP5PD ATP5PO ATP6V1A ATP6V1H ATP7A ATXN10 ATXN7 AUP1 AUTS2 BANK1 BASP1 BAX BAZ1B BCL2L1 BCL2L11 BCL6 BCLAF1 BDP1 BGN BIRC2 BMP2 BMP2K BMPR2 BOLA2 BPTF BRD2 BRD7 BRK1 BSG BTF3 BTG1 C3AR1 C4B CACNA1D CAMK2D CAPG CARD19 CBX5 CCDC174 CCDC50 CCL2 CCL24 CCL4 CCL7 CCL8 CCN2 CCND1 CCND2 CCNL1 CCNT2 CCR1 CCR2 CCR5 CCRL2 CCT3 CD163 CD300LD CD36 CD44 CD48 CD52 CD74 CD84 CDC37 CDKN1A CDV3 CEBPB CENPA CFH CFL1 CFL2 CHD2 CHD4 CHD9 CHIC2 CHKA CHMP3 CHMP5 CHP2 CHUK CHURC1 CITED2 CLCN4 CLEC10A CLEC2D CLIC1 CLIC4 CLN3 CLN8 CLTC CLU CMTM6 CNOT6L CNPY3 CNRIP1 COL1A1 COL1A2 COL3A1 COL6A1 COLEC12 COPA COPB2 COPS9 COQ10B CORO1B COX4I1 COX5A COX5B COX6A1 COX6B1 COX7A2 COX7B COX7C COX8A CP CPED1 CPNE3 CRACR2B CREB5 CREBBP CREG1 CRIP1 CRIP2 CRYAB CSF1R CSF2RB CSNK1G1 CST3 CTDSP2 CTSC CTSD CTSF CTSH CUX1 CX3CR1 CXCL16 CXCL2 CYB5R3 CYBB CYFIP1 CYP27A1 DCLRE1C DCN DCTN5 DCUN1D5 DDIT3 DDX17 DDX21 DENND1A DENND5A DGKD DGKZ DGUOK DKK3 DNAJA1 DNAJB14 DNAJC3 DNAJC5 DNAJC8 DOCK10 DOCK11 DOK3 DPEP2 DPM3 DPYSL2 DRAM2 DRAP1 DUSP1 ECM1 EEF1B2 EEF1G EEF2 EEF2K EEIG2 EFCAB14 EHD4 EHMT2 EIF1B EIF2S2 EIF4A1 EIF4E EIF5A ELK3 ELMO1 ELOB ELOC EMP1 EMSY ENTPD1 EPN1 EPS15 EPSTI1 ERH ESD ETNK1 EVI2A EVI5 EWSR1 EXOC5 F13A1 FAM168A FAM43A FAU FBLIM1 FCER1G FER FHIP2A FIS1 FLNA FMN1 FMO2 FN1 FNBP1L FOLR2 FOS FSTL1 FTL FURIN FXR1 FXYD5 GABBR1 GALNT1 GAPDH GAS7 GATM GCC2 GDA GDI2 GGA1 GIGYF1 GLG1 GLMP GNA12 GNA13 GNAQ GOLGA4 GPCPD1 GPR107 GPR160 GPR183 GPS2 GPX1 GRINA GSN GTF2H5 GUSB GXYLT1 H3-3B HACD4 HCLS1 HDGF HELZ HINT1 HIPK1 HJURP HK2 HLTF HMG20B HMOX2 HNRNPA1 HNRNPDL HNRNPH2 HNRNPK HNRNPL HNRNPR HSP90AA1 HSP90AB1 HSP90B1 HSPA1B HSPA5 HSPE1 HSPH1 ID2 IER2 IER3 IFI30 IFITM2 IFNAR1 IFNAR2 IFNGR2 IFRD1 IGF1R IGFBP4 IGFBP5 IGFBP7 IL1B IL4R IL6R ILF2 ILK IMMT ING4 INSIG1 INSR IRAG2 IRF2BP2 IRF2BPL ITCH ITGA6 ITGA9 ITGAV ITM2B ITPKB ITPR2 ITPRID2 ITSN2 JARID2 JUNB JUND KANSL3 KAT6A KCNK6 KDM2A KDM6B KIF13B KLF9 KLHL9 KMT2C KMT5B KPNA4 KRAS LAMTOR4 LAPTM4A LBR LCP1 LDHA LGALS1 LGMN LIMA1 LIPA LITAF LMNA LRP6 LRRC8D LRRFIP1 LSP1 LTBP4 LY6E LY86 LYVE1 LZTFL1 MAFB MAN1A2 MAN1C1 MAN2A1 MAN2B1 MANF MAP1B MAP2K3 MAP4 MAPK14 MAPKAPK2 MAPRE2 MARVELD1 MCFD2 MCRIP1 MCTP1 MED1 MEF2A MEF2C MERTK METAP2 MFAP4 MFAP5 MFGE8 MFSD11 MGAT2 MIA2 MICOS10 MKNK1 MKRN1 MLXIP MOB4 MON2 MPC2 MPEG1 MPP1 MRC1 MRPL52 MRPS24 MSN MSR1 MTDH MTM1 MTMR6 MTPN MUSTN1 MXI1 MYCBP2 MYH10 MYH11 MYL12A MYL12B MYLK MYO1C MYO5A MYO9B MYOF MYSM1 N4BP1 NACA NACC2 NAMPT NASP NCKAP1L NDUFA11 NDUFA13 NDUFA2 NDUFA3 NDUFA7 NDUFB10 NDUFB11 NDUFB4 NDUFB5 NDUFB7 NDUFB8 NDUFS7 NEDD4 NEDD8 NEURL3 NFE2L2 NFIA NFIB NFKBIZ NIBAN1 NLRP3 NMT1 NOL7 NOP10 NOTCH2 NR3C1 NR4A1 NUAK2 NUDT4 NUPR1 OAZ1 OCRL OGN OGT OPA1 OPHN1 OTULIN P2RY6 P4HB PACS2 PBX1 PCMTD2 PCNA PDAP1 PDCD5 PDCD6IP PDE3B PDIA3 PDIA6 PDZD8 PEBP1 PEPD PFDN5 PFN1 PGD PHACTR2 PHLDA1 PI16 PIGQ PIM1 PIP4P1 PITPNC1 PKM PKN1 PLA2G4A PLA2G7 PLEKHG5 PLEKHM3 PLEKHO2 PLS3 PLXNA4 PLXND1 PMEPA1 PNISR PNN PNPLA8 POLR1D POSTN POU2F2 PPIA PPM1G PPP1R10 PPP1R12A PPP1R14B PPP1R9A PPP2R5A PPP3CA PRCP PRDX2 PRDX4 PRDX6 PRKAR1A PRKCB PROS1 PRPF40A PSMA1 PSMA3 PSMA6 PSMA7 PSMB3 PSMB6 PSME1 PTBP1 PTBP3 PTMA PTPN1 PTPN12 PTPRE PTPRJ PURB PVR PXN PYCARD QRICH1 R3HDM2 RAB18 RAB5C RABGAP1 RACK1 RALGPS2 RAN RAP1A RAP1B RAP2B RAPGEF6 RAPH1 RASA1 RASSF4 RB1 RBBP7 RBM28 RBM3 RBM39 RBP1 RBX1 RCSD1 REEP5 REL REST RETREG1 RHEB RHOC RHOG RMND5A RNASEL RND3 RNF13 RNF150 RNF7 RNPC3 ROCK1 ROMO1 RP2 RPL10A RPL11 RPL12 RPL13 RPL13A RPL14 RPL17 RPL18 RPL18A RPL19 RPL21 RPL22 RPL23 RPL24 RPL26 RPL27 RPL27A RPL28 RPL29 RPL3 RPL30 RPL31 RPL32 RPL34 RPL35A RPL36 RPL36A RPL36AL RPL37 RPL37A RPL38 RPL39 RPL4 RPL41 RPL6 RPL8 RPLP0 RPLP1 RPLP2 RPN2 RPS10 RPS11 RPS13 RPS14 RPS15 RPS15A RPS16 RPS17 RPS18 RPS19 RPS2 RPS20 RPS24 RPS25 RPS26 RPS27 RPS27A RPS27L RPS28 RPS29 RPS3 RPS4X RPS5 RPS6 RPS7 RPS8 RPS9 RPSA RRAGA RUNX1 S100A13 S100A4 S100A6 SAFB2 SAMHD1 SARAF SBF2 SCAMP2 SCAND1 SDC4 SEC14L1 SEC31A SEC61B SELENOP SELENOS SEMA4A SEPTIN11 SERF2 SERINC3 SERPINB8 SERPINE1 SERPINE2 SERPINF1 SERPINH1 SERTAD2 SESN1 SET SETD1B SETD2 SETD3 SF3B5 SFPQ SFRP2 SFSWAP SGMS1 SH3BGRL3 SH3GLB1 SIPA1 SIRPA SKAP2 SKIL SLC11A1 SLC15A2 SLC15A3 SLC16A6 SLC25A28 SLC25A3 SLC25A37 SLC29A1 SLC29A3 SLC39A1 SLC9A9 SLTM SMAP2 SMC3 SMCHD1 SMDT1 SNRNP70 SNRPB SNRPC SNRPE SNU13 SNX1 SNX10 SNX18 SNX29 SNX30 SOCS3 SOD3 SPARC SPCS1 SPOP SPTAN1 SPTLC2 SRCAP SRGAP2 SRGN SRI SRP9 SRSF1 SRSF5 SSBP4 SSR4 ST3GAL6 ST8SIA4 STAB1 STAG2 STAP1 STARD8 STARD9 STAT3 STRN4 STUB1 STX5 SULF2 SULT1A1 SUMO2 SUN2 SYF2 SYK SYNE2 SYNJ1 TACC1 TAGLN2 TALDO1 TANK TASOR TBC1D9B TBXAS1 TEP1 TET3 TFE3 TFRC TGFBI TGFBR1 TGFBRAP1 THRAP3 TIGD2 TIMD4 TIMM10B TIMM13 TKT TLE5 TLR7 TMBIM6 TMCC1 TMCC3 TMED10 TMED7 TMEM176B TMEM234 TMOD1 TMSB4X TMX3 TNF TNFAIP3 TNFAIP8 TNFSF9 TNRC18 TNRC6C TNS1 TOX4 TPCN1 TPD52 TPM2 TPM4 TPP1 TPP2 TRA2B TREM2 TRIM41 TRIM56 TRIP11 TRPC4AP TRPS1 TSC22D3 TSN TSPO TTC19 TTC3 TTC39B TUBB TUBB4B TUBGCP4 TXLNA TXNDC16 TXNDC9 TXNIP TYROBP UBE2B UBE2D3 UBE2E1 UBE2I UBE2M UBL3 UBL5 UBN1 UBP1 UBXN1 UHRF2 UNC93B1 UPF2 UQCC2 UQCR11 UQCRH UQCRQ USF2 USP19 USP24 UVRAG VAMP8 VAPA VAT1 VDAC2 VEZF1 VIM VPS13C VPS35 VSIR WDFY3 WDR1 WDR26 WDR44 WIPI2 WNK1 WWP1 XIAP YBX1 YIPF4 YTHDC1 ZBTB1 ZBTB37 ZBTB44 ZC3H12A ZC3H15 ZC3HAV1 ZDHHC14 ZFP36L1 ZFP62 ZFR ZFYVE16 ZMYND8 ZNF148 ZNF260

Column: jci-134-173448-s014.xlsx-IC4-gene
Genes (467): ABCA9 ABCC1 ACER3 ADAM33 ADAM9 ADD3 ADGRE5 AGMO AHNAK AIF1 AIG1 AIM2 AKAP13 ALDH2 ANKRD44 ANP32A ANTKMT ANTXR2 ANXA2 AOAH APOE AQP1 ARHGEF12 ARHGEF3 ARL4C ARPC3 ATF3 ATG3 ATOX1 ATP2B1 ATP5MC1 ATP5MC3 ATP5MK ATP6V1D ATP6V1G1 AXL B2M B4GALT5 BANK1 BATF3 BCL3 BCL7B BGN BMP2 BMP2K BOD1L1 BPTF BST2 BTG1 BTK C4B C6 CACNA1D CALML4 CALR CANX CAPN2 CBL CCL2 CCL24 CCL3 CCL4 CCL7 CCL8 CCR1 CCR2 CD36 CD38 CD52 CD63 CD68 CD74 CD81 CD84 CDKN1A CEBPB CEP170 CFB CFL1 CFLAR CFP CGGBP1 CHP2 CIRBP CLEC6A CLINT1 CLN8 CLTB COA8 COL3A1 COLEC12 COLGALT1 COPE COX5A COX6B1 COX6C COX7B CPQ CRLF2 CSTB CTSA CTSD CTSH CTSL CTSS CTSZ CUTA CXCL12 CXCL2 CYB5A CYC1 CYCS CYP27A1 DCAF17 DCLRE1C DDIT4 DDX21 DHRS3 DHX40 DIDO1 DNASE2 DNMT3A DOCK11 DOK2 DOK3 DPEP2 DR1 DSE DUSP1 DUSP7 DYNLL1 EEF2K EEIG2 EFHD2 EIF3B EMB ENTPD1 EP400 ETS2 EVI2A EVI5 F13A1 FAM43A FAR1 FAU FCER1G FCGR2B FER FGD4 FGL2 FILIP1L FLNB FN1 FOLR2 FOS FOXP1 FXYD2 FYB1 GADD45G GAPDH GAS7 GDA GDF15 GFRA2 GIMAP6 GM2A GNAQ GOLGB1 GPR65 GPX3 GRAP GRN GSN GSR GSTM1 GTF2H5 GYPC HCST HERC1 HES1 HEXA HEXB HFE HGSNAT HIGD1A HINT1 HIP1 HMOX1 HNRNPC HNRNPR HOPX HPGD HSBP1 HSP90AB1 HSP90B1 HSPA1A HSPA1B HSPB1 HSPD1 IFI30 IFITM2 IGFBP4 IGFBP7 IL21R IL4R IL6R IRF7 IRGM ISG15 ITGA4 ITGAV IVNS1ABP JUNB JUP KCTD12 KDM2A KIF23 KLF4 KLF9 KMT2A KMT2E LAMTOR1 LARS1 LDHA LFNG LGALS3 LGALS3BP LGMN LITAF LRG1 LRP6 LTBP4 LTC4S LY6E LY6S LY86 LYVE1 MAFB MAMDC2 MBD2 MBNL1 MCTP1 MED28 MEF2C MGA MMP9 MPC1 MPEG1 MRPL20 MRPL52 MS4A7 MSRB1 MTSS1 MYADM MYCBP2 MYLIP MYOF NAMPT NAV1 NDUFA11 NDUFA12 NDUFA3 NDUFA5 NDUFB2 NFKBIA NFXL1 NHERF2 NIPA2 NMT1 NOM1 NPL NPR1 NR3C1 NR4A1 NRP1 NSA2 NSMCE1 NTPCR NUDT3 OGN OGT OPHN1 OSBPL11 PBX1 PCM1 PDIA3 PDIA6 PDLIM1 PEPD PF4 PHIP PHLDA1 PID1 PIK3R5 PIM1 PKIB PKIG PLA2G15 PLA2G2D PLEK PLEKHM3 PLTP PLXND1 PMEPA1 PMP22 PNN PNP POLR3D PPP1CA PPP1R10 PPP2R5E PRDX5 PRKAR2B PRP4K PSD3 PSIP1 PSMA3 PSMA6 PSMB6 PSMB8 PSMD8 PTGER4 PTP4A2 PTPN1 PTPRO RAB3IL1 RALBP1 RALGPS2 RAPGEF6 RAPH1 RB1CC1 RBBP6 RBM3 RBPMS RCAN1 RCHY1 RCN3 RFK RGL1 RHOBTB1 RND3 RNF10 RNF150 ROCK2 RPL15 RPL19 RPL36A RPL37 RPL37A RPL38 RPL39 RPL41 RPS21 RPS27A RREB1 RSF1 RSRC2 RUNX1 S100A10 S100A4 S100A6 SAMD9L SCAND1 SDC3 SDC4 SDCBP SDF2L1 SEC14L1 SEC61G SELENOS SELPLG SEMA4A SEMA6A SEPTIN11 SERP1 SERPINB8 SERPINF1 SGK1 SGK3 SIRPA SLAMF9 SLC11A1 SLC12A6 SLC25A37 SLC25A5 SLC29A1 SLC39A1 SLC39A14 SLC3A2 SLC40A1 SMC3 SMG1 SOCS3 SOD2 SON SPARC SPCS1 SPTBN1 SPTSSA SRGN SSBP4 SSR4 ST3GAL6 STAB1 STAG2 STARD8 STING1 STX16 STX7 STXBP6 SUMO3 SYK TAGLN2 TANC2 TAOK1 TAOK3 TBC1D9 TCN2 TEP1 TGFBI TGFBR2 THBD TIA1 TIMD4 TIMM10B TMCC1 TMEM101 TMEM14C TMEM167A TMEM219 TMEM256 TMEM86A TNF TNFRSF1A TPPP3 TPR TREM2 TRIB1 TRIM26 TSC22D3 TSLP TSPAN4 TSPO TTC3 TTYH3 TUBA1C TUBGCP4 TUBGCP5 TUT4 TUT7 TXNIP UBXN1 UCP2 UHRF2 UQCR10 USP24 UTRN VAMP3 VSIG4 YTHDC1 YY1 ZBTB20 ZEB2 ZFHX3 ZMYM4 ZMYND8 ZYX

Column: jci-134-173448-s014.xlsx-IC5-gene
Genes (335): ACIN1 ACTA2 ADRB2 AFF1 AHNAK AIMP1 AKAP8L ANKLE2 AP1S2 ARID4B ARL6IP4 ASAH1 ATOX1 ATP5MC2 ATP5PD ATP6V0A1 ATR ATRX B4GALNT1 BGN BIRC6 BOLA2 BRWD1 BTG2 C1QA CAB39 CALR CANX CASP4 CAST CAT CBLL1 CCDC50 CCDC82 CCN2 CCT4 CCT7 CD180 CD19 CD2 CD22 CD83 CD9 CDC25B CDK13 CDKN1A CEBPB CEBPG CEP192 CETN3 CHD2 CHD3 CHD9 CHIC2 CIAPIN1 CIITA CIRBP CLCN3 CLPX CLTB CLTC CNP COX6C COX7C CR2 CTSL CUTA CUX1 CYP51A1 DAZAP2 DCN DCTN1 DDX17 DDX5 DHX38 DMTF1 DNAJB9 DNAJC7 DNM2 DOCK2 DPP4 DUSP2 EBAG9 EGR1 EIF4A2 ELOB EMC7 EPRS1 FAM13B FAM168B FAM53B FAU FCER1G FCF1 FCHSD2 FGFR1OP2 FKBP8 FMR1 FN1 FNBP4 FOS FOSB FSTL1 FYCO1 GADD45B GALNT1 GAPVD1 GAS6 GBP3 GIMAP8 GNAQ GSN GTF3C6 H1-2 H2AJ HDGF HDGFL2 HERC3 HINT2 HSP90AA1 HSP90B1 HSPA1B HSPA8 HSPA9 HSPD1 HSPE1 HSPH1 IBTK ICOSLG IDI1 IER2 IER5 IFITM3 IGFBP5 IL4I1 IRAG2 ITGA8 ITPR1 JUN JUND KIF2A KMT2A KMT2C KMT5A KPNA4 KRAS LAMTOR4 LARP1 LARP4 LCP1 LDHA LGALS1 LGALS3 LIAS LMO4 LRCH1 LYST MACF1 MALT1 MAPKAP1 MARK2 MDH1 MFGE8 MGP MPC1 MPLKIP MRPL14 MRPL35 MRPL52 MRPS5 MTMR3 MXD1 MYBBP1A MYC MYL9 MYO1E NCF2 NDUFA11 NDUFA2 NDUFAF4 NDUFB3 NDUFC1 NFKB1 NFKBID NISCH NKTR NOC2L NOL8 NOLC1 NR4A1 NRM NUDT19 NUPR1 ODC1 OTUB1 OTUD5 PAM PARP3 PCDH7 PDCD4 PDIA3 PHIP PI16 PI4KA PIK3IP1 PIM1 PKN2 PLAUR PLCG2 PLS3 PMEPA1 POLD3 POU2F2 PPP1R12A PPP6R1 PRKCE PRPF8 PRPS2 PRRC2C PSMA1 PSMB3 PSMC6 PTGIS PTPN1 PTS PTTG1IP PYCARD RAC1 RACK1 RANBP2 RASAL3 RASSF2 RBM15B RBM3 REEP5 RHOF RIOK3 RNF114 ROMO1 RPL10 RPL15 RPL24 RPL35 RPL36 RPL37 RPL38 RPL39 RPL41 RPN1 RPS21 RPS28 RPS29 RRBP1 RTF1 RUBCN S100A13 S100A4 SAP18 SCAF4 SCAND1 SCARB2 SEC61G SECISBP2 SERPINE2 SERPINF1 SF3A2 SIKE1 SLC1A5 SLC25A36 SLC25A4 SMAD7 SMIM19 SNRNP70 SNRPF SNX29 SNX6 SP110 SPARC SPTBN1 SREK1 SRPRA SRSF6 STAP1 STAT4 STAT6 STIP1 STK10 SUB1 SUCLA2 SWI5 SYS1 SYVN1 TAF7 TAGAP TAGLN TAGLN2 TANK TAX1BP1 TERF1 TM4SF1 TMEM123 TNF TNRC6C TNS1 TOMM5 TPPP3 TRAF1 TRIM25 TRIM7 TSC22D3 TSC22D4 TSPO TSPYL1 TTC14 TUBA1B TUT7 TXNDC9 TYROBP U2AF2 UBAP2 UBC UBE2H UBE2R2 UBL5 UBN2 UQCR11 UQCRB UQCRFS1 USP6NL UTP18 VAV1 VIM VPS41 ZEB2 ZFAND6

Column: jci-134-173448-s014.xlsx-IC6-gene
Genes (1045): AAMP ABCA1 ABCA9 ABCC5 ABCD1 ACADSB ACER3 ACOX3 ACTA2 ACTG1 ACTR3 ADAM9 ADGRE5 ADIPOR1 ADRB2 AEBP1 AFDN AGMO AGO4 AHNAK AIF1 AIG1 AKAP8L AKIRIN1 AKT2 ALCAM ALDH2 ALKBH1 ANAPC13 ANKRD11 ANKS1A ANP32A ANP32B ANTXR2 ANXA1 ANXA2 ANXA5 AOAH AP1S2 AP2B1 AP3B1 APBB1IP APC APH1A APLP2 APOBEC1 APP ARGLU1 ARHGAP17 ARHGAP25 ARHGAP31 ARHGAP5 ARHGEF3 ARID3A ARID4B ARID5A ARL10 ATF3 ATF4 ATOX1 ATP11C ATP13A3 ATP2A2 ATP2B1 ATP2B4 ATP5F1D ATP5F1E ATP5MC1 ATP5MC2 ATP5MC3 ATP5ME ATP5MF ATP5MG ATP5MK ATP5PO ATP6V0E1 ATP6V1A ATP6V1D ATRNL1 ATXN7 AXL B4GALNT1 B4GALT6 BANK1 BASP1 BAZ1A BAZ2B BCAP29 BCL3 BCLAF1 BET1L BGN BLVRB BMP2K BMPR1A BNIP2 BOD1 BOLA2 BOLA3 BRD3 BTBD1 BTG1 BZW1 C12orf57 C3AR1 C4B C6 CAB39 CABLES1 CACNA1D CALHM6 CALM3 CALR CALU CAMK1 CAMKK2 CANX CAPG CAPNS1 CARHSP1 CASP4 CBFA2T3 CBX3 CCDC106 CCDC124 CCDC50 CCDC71L CCL24 CCL4 CCL8 CCN1 CCN2 CCNI CCNL2 CCNT1 CCR1 CCR2 CCR5 CD151 CD164 CD300A CD300LD CD302 CD36 CD44 CD52 CD68 CD72 CD74 CD81 CD9 CDC123 CDC14B CDC42SE1 CDK6 CDK9 CDKN1A CDKN1B CDKN1C CDR2 CDS2 CEBPB CEBPZ CERS2 CETN2 CFB CFH CH25H CHCHD6 CHD2 CHD7 CHP2 CHPF2 CHPT1 CHRAC1 CIRBP CKB CLDND1 CLEC12A CLEC6A CLIC4 CLN3 CLN8 CMC1 CNBP CNDP2 CNIH1 CNP COL1A2 COL3A1 COLEC12 COLGALT1 COMMD2 COMT COPS5 COPS6 COPS9 COQ10B CORO1A CORO2A COX17 COX4I1 COX5A COX5B COX6C COX7B COX7C COX8A CPD CPEB4 CPT1A CR1L CREB5 CRELD1 CRIP1 CRLF2 CRTC3 CS CSF1R CSK CST3 CTCF CTSC CTSL CTSS CUX1 CWF19L2 CX3CR1 CXCL1 CXCL10 CXCL12 CXCL16 CXCL2 CYB5A CYB5R3 CYBA CYCS DAB2 DBI DBP DCAF8 DCN DCTN3 DDX39B DDX42 DDX5 DDX54 DENND1C DGCR8 DHRS3 DIAPH1 DIAPH2 DMAC1 DNAJB1 DNAJB11 DNAJB14 DNAJC1 DNAJC15 DNAJC2 DNASE2 DNTTIP2 DOCK1 DOCK10 DOCK8 DOK2 DPEP2 DPM3 DRG1 DSE DSTN DTYMK DUSP12 DUSP16 DUSP2 DUSP6 DUSP7 DVL2 DYNC1I2 DYNLL1 ECM1 EDF1 EEF1G EEF2 EEF2K EEIG2 EFHD2 EGFR EGR1 EHBP1L1 EHD1 EIF1 EIF1B EIF2AK4 EIF3E EIF3I EIF4G2 ELOB ELOC EMB EMP1 ENO1 ENSA ENTPD1 EP300 EPB41 EPB41L2 EPHX1 EPRS1 EPS15 ERCC6L2 ERH ESD ESYT2 ETFA ETFB EXOC6B EZR F11R F13A1 FAM43A FAU FBXO3 FCER1G FCF1 FCGRT FDX2 FER FGD4 FGL2 FILIP1L FIS1 FKBP15 FKBP1A FLCN FLI1 FLNA FMO2 FN1 FNBP1 FOLR2 FOSB FOSL2 FOXRED1 FRMD4B FUNDC2 FURIN FXYD2 FXYD5 FYTTD1 GADD45B GADD45GIP1 GALNT7 GAPDH GAS7 GATAD2B GBA1 GBP5 GBP7 GDA GIT2 GLIPR1 GLO1 GLRX GLTP GLUL GM2A GMFG GNA13 GNA15 GNGT2 GNPTG GOSR2 GPR137B GPR160 GPR183 GPR34 GPSM3 GRAP GRN GSK3A GSK3B GSPT1 GTF3C2 GXYLT1 H2AC25 H2AZ1 H2AZ2 H3-3B HCFC1R1 HCK HCLS1 HCST HEATR5A HES1 HEXA HEXB HGSNAT HHEX HIGD1A HIKESHI HIP1 HIVEP1 HJURP HLTF HM13 HPGD HS6ST1 HSDL2 HSP90AA1 HSP90AB1 HSPA1A HSPA1B HSPB1 HUWE1 HYAL2 ID2 ID3 IDH3G IER2 IER3 IER5 IFFO2 IFI30 IFIT1 IFIT2 IFIT3 IFNAR1 IFNGR1 IFT172 IGFBP4 IGSF8 IGSF9 IK IL13RA1 IL16 IL1B IL1RN IL2RG IL4R IL6R IMMT ING2 INO80D INSIG1 IQGAP1 IRF2BPL IRF4 IRF7 IRGM ISCU ISG15 ISG20 ITGA5 ITGA6 ITGAV ITGB5 ITPKB ITSN1 IWS1 JUN JUNB JUND KCTD12 KHSRP KLF2 KLF3 KLF6 KLF7 KMT2C KMT5B KMT5C KPNB1 KRAS KRTCAP2 LACC1 LAMP2 LAMTOR1 LAP3 LARP1 LARP7 LAT2 LCP1 LDHA LEMD2 LENG8 LEPROT LEPROTL1 LGALS1 LGALS3 LGALS3BP LGMN LIFR LILRA5 LITAF LMNA LMO4 LNPEP LPAR6 LPL LPP LRP6 LRRC8D LSP1 LST1 LTBP4 LTC4S LUC7L LY6S LY86 LYN LYVE1 MADD MAEA MAF MAFB MAFG MAN2A1 MAP3K11 MAP3K2 MAPK1IP1L MARCKS MARCKSL1 MAZ MCTP1 MCTS1 MDM4 MED30 METAP2 METRNL MFHAS1 MFSD1 MFSD6 MIA3 MIF MITD1 MLF2 MLLT10 MLLT3 MMP9 MNT MOB3A MOB4 MON2 MORC3 MOSPD3 MPEG1 MPP1 MPV17 MRC1 MRFAP1 MRPL20 MRPL30 MRPL33 MRPL41 MRPL52 MRPS24 MS4A7 MSL2 MSN MSRB1 MTM1 MTSS1 MTTP MVB12A MYL12A MYL6 MYNN N4BP1 N4BP2L1 NAAA NAB1 NAB2 NAT2 NAV1 NCK1 NDUFA11 NDUFA12 NDUFA7 NDUFA8 NDUFB10 NDUFB11 NDUFB2 NDUFB6 NDUFB7 NDUFC1 NDUFS2 NDUFS3 NDUFV3 NECAP1 NEK6 NES NEURL3 NFKB2 NFKBIZ NFXL1 NHERF1 NHSL2 NINJ1 NME1 NMT1 NOL11 NPL NR2C2 NR3C1 NSA2 NT5C NUBP2 NUCLEOLIN NUDT16 NUP54 NUPR1 NXF1 OAS2 OLFM1 OLFML3 ORC2 OSBPL11 OSBPL9 OTULINL OXR1 P2RY14 P3H2 P4HA1 PAG1 PAM16 PAN3 PCYOX1 PDCD10 PDCD5 PDE3B PDE4B PDE7A PDLIM2 PEPD PET100 PEX6 PF4 PFDN6 PGD PGS1 PHLDA1 PIGX PIKFYVE PIP4P1 PKM PLA2G2D PLA2G7 PLAUR PLBD1 PLD3 PLEKHF2 PLEKHG2 PLEKHG3 PLEKHG5 PLIN2 PLK2 PLK3 PLS3 PLTP PLXNA4 PMAIP1 PMEPA1 PNISR PNPLA2 PNRC1 POLD3 POLD4 POLG POLR1H POLR2E POLR2K POLR2L PPFIBP1 PPIG PPM1A PPM1K PPP1R10 PPP1R15A PPP1R18 PPP2R5A PPP2R5C PPP3CB PPP4C PRDX6 PRKAR2B PRKDC PROSER1 PRR13 PSMA4 PSMB2 PSMB3 PSMB9 PSMC5 PSMD8 PSMG4 PTAFR PTEN PTGER4 PTK2B PTMA PTP4A1 PTP4A2 PTPN1 PTPRA PTPRC PTPRO PUF60 PXDC1 PXK QRICH1 R3HDM2 RAB11B RAB1A RAB35 RAB5A RAB6B RABAC1 RABEPK RAD23A RALGPS2 RAMP1 RAN RANBP1 RANBP2 RARRES2 RASA1 RASSF1 RASSF3 RASSF5 RB1 RB1CC1 RBBP8 RBM25 RBM27 RBM3 RBM47 RBMS1 RCSD1 RELL1 RER1 REV3L RFC1 RFK RFX3 RGL1 RGL2 RGS1 RGS10 RHEB RHOB RHOH RIF1 RNASE4 RND3 RNF150 RNF213 RNF5 RNH1 RNPEPL1 RNPS1 RO60 ROCK1 ROCK2 ROMO1 RPL15 RPL19 RPL22L1 RPL24 RPL29 RPL3 RPL31 RPL35 RPL36 RPL36AL RPL37 RPL37A RPL38 RPL39 RPL41 RPL6 RPLP0 RPS13 RPS2 RPS26 RPS27A RPS27L RPS28 RPS6KA5 RPSA RSU1 RUNX3 RWDD1 S100A10 S100A11 S100A4 S100A6 SAMD1 SAMD9L SAMHD1 SAMM50 SASS6 SAT1 SAYSD1 SCAF8 SCAMP1 SCMH1 SCN1B SCOC SCPEP1 SDC4 SDF2L1 SDHAF4 SEC14L1 SEC61B SEC61G SELENOP SELENOS SELPLG SEMA4A SERINC1 SERINC3 SERPINB8 SERPINE2 SERPINF1 SERTAD1 SERTAD3 SESN1 SETD2 SETDB2 SETX SF1 SF3B1 SF3B6 SFPQ SGCE SGK1 SGPL1 SGPP1 SH3BP2 SH3TC1 SIPA1 SKP1 SLAMF7 SLAMF9 SLC14A1 SLC16A7 SLC25A22 SLC25A28 SLC25A3 SLC25A39 SLC29A1 SLC31A2 SLC35G1 SLC37A2 SLC38A2 SLC39A14 SLC43A2 SLC50A1 SLC9A9 SLCO2B1 SLFN5 SLIRP SMAGP SMARCA2 SMDT1 SMIM15 SMO SMPDL3A SMPDL3B SNRNP27 SNRNP35 SNRPD2 SNRPE SNRPG SNX17 SNX29 SOCS1 SOCS3 SOCS7 SP100 SP140 SPARC SPIN1 SPP1 SPR SPTBN1 SQSTM1 SRA1 SRGAP2 SRI SRRM2 SRSF3 SSH2 SSR4 ST13 ST3GAL6 ST8SIA4 STAB1 STAG2 STAP1 STARD8 STAT1 STAT2 STAT3 STK17B STK38L STMN1 STOML2 STX4 STXBP6 SULT1A1 SUSD6 SVBP SWAP70 SYK SYMPK SYNE2 TAF15 TAF7 TAGAP TAGLN TANC2 TAP2 TBXAS1 TCF7L2 TCIRG1 TCN2 TCP11L2 TEN1 TERF1 TERF2IP TES TGFB1 TGFBR2 THUMPD1 TIMD4 TIMM10B TIMM13 TIMM17B TIMP3 TLCD2 TLR1 TLR7 TM4SF1 TM7SF3 TMCC1 TMCC3 TMEM14C TMEM167A TMEM171 TMEM176A TMEM176B TMEM219 TMEM258 TMEM39A TMEM60 TMSB10 TMUB2 TNFRSF13B TNFSF9 TNPO3 TNRC6B TOR1B TOX4 TPBGL TPM4 TPR TRAF1 TRAM1 TRAPPC3 TREM2 TRIB1 TRIM14 TRIM25 TRIM41 TRIM47 TRIP12 TRMT1L TRPC4AP TSC22D1 TSPAN4 TSPO TTC3 TUBA1C TUT4 TUT7 TXNDC15 TXNIP U2AF2 UBASH3B UBC UBE2A UBE2B UBE2L6 UBE2M UBE2S UBE2Z UBE3A UBL5 UCP2 UFSP2 UGP2 UQCR10 UQCR11 UQCRH UQCRQ USP12 USP19 UVRAG UVSSA VAT1 VCP VPS29 VPS36 VPS9D1 VSIG4 VWA5A WAS WBP1L WSB1 WTAP WWP1 XRN2 XYLT2 YBX3 YME1L1 YPEL2 YTHDF1 YTHDF3 YWHAB ZBTB4 ZC3H12A ZCCHC24 ZDHHC20 ZFAND5 ZFHX3 ZFP36 ZFP36L2 ZFYVE19 ZFYVE21 ZMAT5 ZMYND11 ZNF292 ZUP1 ZXDC
